Gene lists read by software from the paper's tables and supplementary files (Rummagene). Names were converted to human gene symbols, whatever the organism studied; row order is not kept.

Genes (1401): SINHCAF, AP1M2, ETFDH, CINP, ST13, HSPA5, CSDE1, IDH3B, PPP1R13L, RPL28, RSL1D1, IFNGR2, MT-ND6, TSFM, USP22, CLUH, EEF1G, LDHA, PDLIM1, CLTB, SEC62, ACTN4, FBLN1, EFCAB14, KRT16, GIPC1, TRAPPC1, KRT75, HS3ST6, HSP90AB1, EPN1, AQP5, RPL10, ACADSB, MYH9, DDX39B, SYNGR2, PTGES3, MRPL45, ANXA1, TBCB, CCDC47, GRN, DSP, DLST, GNG5, PAPSS2, ERH, HSPB1, BRD7, TXNRD1, SUPT6H, CCT8, ABHD12, SORT1, ARPC5L, NDUFS8, TPRG1L, RAB8A, ARF1, POMP, JUP, MAPK13, NRDC, SF3B4, RBM39, CHMP1A, PCBP1, SERINC2, RNF10, NFE2L2, GRB2, UCHL3, LIMA1, DDX5, RAB1A, LUM, LUC7L3, GABARAPL2, PSMD2, LONP1, FOSL2, EEF1A1, HSPA1A, H3-3A, NDUFB10, PIP4K2C, HOXC6, TMEM208, MRPL38, RPL38, PPP2CA, RPL13, NDUFS1, OCIAD1, FH, UBE2V1, EIF3I, CLPTM1, CTDSP2, SUMO1, MT-CO3, RAB24, NDUFS5, B4GALNT3, KRT3, SERINC3, GLMP, RPL21, RPL19, PDCD6IP, ETFB, SRSF1, SNRPD3, PTBP1, MIER1, CTNNA1, AKR1A1, RPL7A, SLC38A2, LGALS1, ETF1, CNN3, EFHD2, RHBDL2, PLCD1, SNRNP70, CARHSP1, CLTC, KRT19, ROMO1, COX7A2L, AMFR, CA1, CDC42, PGAM1, HMOX2, POLR3GL, RPS28, BCL2L13, ELOVL1, PSMD8, NAA50, MALL, PSMD4, ACTG1, WDR83OS, ACTR3, DEK, SDHC, SNRPD2, NIBAN2, NDUFB8, ABCC3, DAZAP1, MYLIP, ACOT2, NUDC, HNRNPK, LSM6, PITPNA, NAXE, TXN2, MFGE8, CERS2, RPS6, DHRS7, CMC2, SPARC, EBNA1BP2, PAWR, LGALS9, MGST3, ACLY, PLP2, DNAJC8, RBBP4, SMDT1, EML4, SLC35D2, FGFBP1, PSMB6, VPS25, SDC1, MRPL55, TUBG1, HDGF, B4GALT2, PMPCA, EMP1, SERBP1, NDUFA9, MKNK2, DCTN2, NGEF, EIF2S3, SNRPE, SCP2, PSMD3, HADH, ZNF207, CLINT1, MMUT, SMIM20, LMAN2, S100A10, EIF4G2, CTSA, TXN, IST1, DNAJB6, PDAP1, TUBA4A, ANAPC11, CD81, LUC7L, HSBP1, HMGN1, COPS6, AKR7A2, BCKDHA, NDUFV1, MPZL2, TOM1, GDI2, ANP32B, MRPL52, NECTIN2, ANXA4, UBQLN1, RAB1B, MICALL1, PSMB1, IRF6, EIF5A, TMED5, CCDC80, GPX3, PPP1R14B, S100A9, SNU13, FKBP1A, ATP5F1E, DCN, KRT14, MT-ND3, AMD1, ECHS1, MFSD6, DAP3, COL17A1, SLC25A11, P4HB, HNRNPDL, RPL29, UQCRFS1, DDR1, YBX3, NDUFA7, MT-CYB, RPS23, FDPS, PRELID1, PEBP1, POLR2I, CTSL, PRKAR1A, EPHA1, PSMC5, YWHAZ, ZNF750, ITM2B, PTMS, RPL8, SEC61B, MPST, EML2, PSENEN, PDIA6, RNF11, TUBA1C, PPP2R1A, RCAN1, COX4I1, ATPAF1, SCO1, SQOR, MRPL9, DNAJA2, ATP5ME, CCT4, F11R, NSMCE1, ERGIC3, FIS1, RPLP1, SAT1, EIF4B, STIP1, RPS4X, PRKCSH, SPAG7, TUBB6, ATOX1, MDH1, KTN1, CDK4, SNRPB, TKT, CCT3, PNKD, AHSA1, SLC61A1, RPS12, UBE2D2, NDUFV2, AKAP1, ACO2, CYB5B, BPNT1, RNF220, TAF15, TGM3, SPRR3, RPL13A, RAB25, MRFAP1, MORF4L2, TRABD, LSM7, VIM, KHSRP, TUBA1A, PRPF8, NECTIN4, ARL6IP1, CLCA2, COPZ1, TRAF4, SRSF11, PSMG4, SQLE, ECM1, ATP5PD, DHRS11, SLC25A39, FKBP4, NDUFB3, A2M, RAB14, RUBCNL, RPL39, ACOT11, ETFA, IFITM3, TBCA, VDAC2, KIF1C, PDK3, PPP1CB, RBP2, UQCRB, TMEM125, SERPINB10, HMGCL, SEMA4A, DAZAP2, UBAC1, PSMG1, CPT2, ESRP1, TMPRSS11A, CYCS, WDR55, WBP2, CS, DERL2, ARLN, BUD31, IL1R2, CSNK2B, TUFT1, PGM1, ATP6V0C, POLR2E, UQCR10, ECHDC1, FAM162A, GSTM1, MAT2A, CDK9, RPS8, NDUFA10, ATP5MF, UQCRC2, RPL15, RAB11A, MESD, NDUFA3, WLS, BTG1, SURF1, RALY, LAPTM4A, S100A16, PSMA3, UQCRC1, CAPZA1, SRSF10, TCF25, HSP90AA1, PPDPF, PARK7, NUMB, SELENOW, PLIN3, AP2S1, UBA1, GNB2, NAPA, GSN, PSME1, RPS3, TSTD1, UBXN4, SLC26A3, MMADHC, PAM16, HDAC1, TM9SF2, MAP1LC3A, RPS24, LYPD5, MYCBP, PIM1, BNIP3L, COX8A, ITGB4, TUBB3, LIMK2, RPL23A, VPS72, IER3, CTTN, WAC, UTP6, ARPC1A, CKB, NDUFA13, PSMA7, RAD23B, NDUFA2, HSPA8, BECN1, PRR13, PAFAH1B1, SUCLG2, TCP1, EIF4A2, ERO1A, ALDH1A1, STRAP, MRPS34, ANXA8, MLX, KPNB1, RAPGEFL1, NUTF2, STAT6, RAB13, TXNL1, PCBP2, IMMT, HAX1, ABHD17C, CTNND1, TMEM259, RPS13, ATP5MJ, NRAS, GPS2, MT-ND1, S100A8, HNRNPA1, LAMP1, FOS, RPS9, SSRP1, H2AZ1, CANX, COX17, PABPC4, SKP1, RPL9, HECTD3, CHI3L2, RPL14, CTSS, DYNLL2, RHOC, SIRT6, AP2M1, ENSA, MCM7, UAP1, CSTB, TP63, PFDN5, SRP14, FABP5, TRIM25, COPS9, HMGA1, JAK1, GPI, PA2G4, RPS29, ATP6V0D1, PERP, PPIH, GJB2, FXYD3, TMEM256, IL1RN, HMGB1, MT1E, PLA2G4F, SLC31A1, BNIPL, MIF, DSC2, PSMB7, MRPL12, APLP2, ME1, CCND2, NMRAL1, FUBP1, RPL26, AHCY, ZFP36, ELOB, S100A12, NDUFAB1, TIMM13, YIPF3, FAM234A, SFPQ, UQCRQ, TPT1, HNRNPF, ALDOA, TMEM40, NADK, LYPD2, RPS19BP1, TPMT, CLDN4, STUB1, ZNF385A, RPS11, BANF1, RPL30, STOML2, GAPDH, PSEN1, PRSS53, NDFIP1, PSMD11, TTLL12, EHF, CST6, CUX1, NBR1, MCL1, ATG4D, SDHB, SLCO1A2, CHMP4B, MDFI, OCIAD2, DYNLT3, SPTAN1, RARG, TMEM79, DYNLL1, SFT2D2, GNG12, CGN, GNAS, COX5A, NET1, CDC42SE1, POLR2L, SBDS, U2AF2, ATP5MC2, APRT, ZRANB2, NDUFS7, PHLDA1, IDH3G, ATP5MC3, OXA1L, ATP5F1C, NDUFA12, MAP2K2, S100A2, BLVRB, CD44, TXNDC17, UBAP2L, CST3, RPS18, MGST1, GLUL, NPC2, MRPL3, VASP, PSAP, ARL1, SRSF2, HADHA, PLVAP, ATP5PO, SLC16A1, IDH1, CHP1, RPL6, NDE1, ENDOU, CISD1, ANG, ATP6V1B1, SRSF9, FKBP8, CHMP5, MTX1, TALDO1, TMPRSS11D, KDELR1, NME2, MRPL37, RPL35A, RPS15, RPS25, PPARG, UBXN1, EIF4A3, IK, ETHE1, HSP90B1, HNRNPD, RAP1A, AGPAT2, ACTB, IMPA2, DDX3X, DAD1, BRD2, IDI1, MAPRE1, ACO1, RPN2, POLR1D, GABARAP, MT-ATP8, PSME3, M6PR, CNN2, GOLPH3L, PACSIN2, UBALD2, RPL7L1, PDHB, ERBB3, SNRPG, HNRNPU, NT5C, SPINK5, NT5E, UQCR11, MPC2, KDELR2, DDOST, RRAGA, IL36A, AHCYL2, BAG1, ACAA2, YWHAG, PPIF, CREG1, C6orf132, MSMO1, CTSB, PKP3, TUFM, ADH5, NONO, ATP6V1F, FBL, AHNAK, AK2, ESRP2, COL1A1, KARS1, DUSP14, RRBP1, RNF126, GJA1, TMED2, ORMDL2, TSKU, CYSTM1, TACSTD2, DSG3, COX6B1, MACROH2A1, RNASEK, SHMT2, TMBIM1, PHF5A, SMG5, PNP, PYGL, ATP6V1E1, SLC25A1, PIM3, PLIN2, ENTPD5, GSTA2, AQP3, DNASE2, TAX1BP3, CHTOP, CAPNS1, CCT6A, TMT1A, FABP4, RPSA, TSPO, STAT3, PTPRF, FKBP2, USF2, MYL9, MBD2, TUBB4B, TMEM59, TOMM6, OS9, CMBL, SLC9A2, ACSF2, HNRNPAB, RPS21, GNAI3, ILF2, MTCH1, EIF1AX, JUNB, MT-ND4, CD63, RPLP2, BDH1, CMIP, PRDX2, RPL34, DGKA, NOP53, AK1, RPS27, TPM4, RPL32, LAMTOR4, RPS2, MATK, QSOX1, COQ9, ACP3, RPL10A, DDX17, FKBP11, SHC1, NDUFA6, DNAJA3, LMNA, WDR1, CC2D1B, DHRS1, KRT78, COX5B, GLRX, SPTSSB, ADAM15, LYZ, ZNF266, PIGL, MT-ATP6, LAMTOR5, TOMM22, PDHA1, KRT8, SIRT2, CSAD, KRT12, SLC25A5, ZDHHC7, PSMD7, CFB, FLII, PRDX3, CD164, FAABTP, RBM8A, UBE2I, COX6A1, EIF2S2, TST, H1-0, PRDX1, ARPC2, FAU, EDF1, KRT23, SSR4, NHERF1, KRT5, NDUFB6, MRPS10, ACTR2, PRMT1, NDUFA11, CHD4, SELENBP1, EIF3G, EGLN3, PRELID3B, TMA7, CYB5A, PLD3, MCRIP2, IL36RN, TTC22, LETM1, CDC37, NIPAL2, MACF1, OAZ1, ATP1B3, PMVK, PSMB4, UBE2S, WSB1, PGK1, TMED7, MAPK6, AKT2, COX7B, BTF3L4, TGM1, D2HGDH, ARPC3, VDAC1, NELFCD, DUOX2, PIP, HNRNPL, LMO4, COX7C, SPINT2, PDIA4, THAP4, CHMP2A, SET, CAPRIN1, RPL5, RPS20, OSBPL9, HNRNPA2B1, A2ML1, PTMA, RPL36, ACADS, COA3, BZW1, PDLIM2, ATP5F1A, SRSF5, ATP5PB, NSDHL, DHCR24, PNRC2, TNFRSF1A, TXNDC5, UBC, ESD, SERPINB13, EPS8L2, EMC10, UBA52, ATP5PF, CAPZB, PROM2, CSNK1A1, SH3BGRL3, CRYAB, PLPP2, MINDY1, H1-10, CTSK, STAP2, DEDD, SQSTM1, RAB10, HSPE1, KRT15, ARF4, NPTN, RNPS1, TOMM7, RPS3A, HMG20B, TOMM40, YWHAB, DSTN, RPL27, MPRIP, SOD2, MNMIP1, PRPF38B, THRA, LBP, ATP5F1D, RAN, MGP, MINK1, CXCL14, HNRNPR, RAB2A, SAMM50, RHOA, HDLBP, PABPC1, PSMB5, ATP5F1B, EIF4H, COPE, PHB2, MRPL24, CYP26A1, ATP6V1C2, NASP, GET3, GGA1, ADH6, ATF6, NDUFS2, MAP2K3, KRTCAP2, EIF3M, CMPK1, CRYZ, SHMT1, TIPRL, EPAS1, PPP4C, PPARD, TCEA1, SDHA, TECR, PSMC4, MRPS35, POLDIP2, SUCLG1, MYO1C, IARS2, GCLM, DNAJC7, CSNK1G2, SUMO2, FUS, CWC25, GAL3ST2, EIF4A1, ECH1, NUDT4, POLR2F, GRHL1, XBP1, EIF3E, YPEL3, TUBB2B, EZR, GSTA1, RGS5, RPL35, PEX19, SFN, TRIM28, COX6C, SNN, ABHD11, UGT1A1, TUBB, RPL18, RPS4Y1, ZFP36L1, BTF3, HNRNPH1, GPSM2, CDKN1A, SRRM1, PPL, KLF4, SH3BP1, MRPS26, EIF3B, HSPD1, SRSF7, MAP2K1, NUCB1, METAP2, EMC2, TARS2, SAFB, RPL37A, CIAO2B, TOB1, AKR1C4, CLIC1, EIF5, ECHDC2, MT-ND5, IVL, TRA2B, PFDN6, MMP2, EIF1, SOX2, PSMB3, DUOXA2, PTP4A2, SSR2, S100A14, CUEDC1, ATP6V1G1, HSD17B13, PECR, PAIP2, TMED10, SYNGR1, LGALS4, HIGD2A, MTHFD1, EAF1, RPS5, EVPL, DHRS4, ANKRD39, NSFL1C, GSR, LGALS3, RPS27A, UQCRH, ATP6V0B, TMSB4X, EEF2, HSD17B2, PKP1, COPB2, UGDH, NDUFA1, RPS16, ATP5MG, PITX1, ANXA2, SERTAD3, HNRNPUL1, RPS19, MTCH2, NUCLEOLIN, CLTA, EMP2, CALCOCO2, LAMTOR2, UBE2D3, KLF5, B2M, EEF1B2, MGAT4B, DSC3, UGP2, CD9, UBB, ATF4, TAX1BP1, SCPEP1, PFDN2, EIF3H, BLOC1S1, HADHB, RAB5B, RPL17, PGLS, TAGLN2, CTNNB1, MDH2, ZC3H12A, STXBP3, ERCC1, YWHAH, NDUFB7, SF3A3, SNRNP25, PPM1H, YBX1, SUOX, UBE2N, CALR, CACHD1, CAST, GNS, KRT17, FTH1, AHCYL1, RAC1, SLIRP, NDUFC2, S100A11, PLEK2, BSG, WIPI2, RTCB, PDZD11, PRDX6, EIF4G1, CYC1, HSPA9, FBP1, PHGDH, CHCHD3, HNRNPA3, CNOT1, CCT7, GSTM4, ALAS1, MT-ND4L, TSPAN31, CFL1, CRISP3, LYPD3, EIF3D, TRAM1, RPL7, SARNP, UBE2Q1, VMP1, DBI, TMEM248, ERP44, PFN1, TMBIM6, MT-CO2, RPL24, RNPEPL1, RPL4, RPL36A, PFDN1, ACAT1, MAOA, RPS17, CAT, DECR1, YWHAE, NPM1, SNX5, EIF3L, EIF6, CCT2, AUP1, PKM, RPS15A, NDRG1, SH3GL1, IGFBP5, PSMD13, NEDD8, MAP7D1, PAX9, CNP, PPP1R7, ATP6V0E1, NDUFB9, GOT2, SLURP1, RPS14, ELP5, KRT6B, NIPSNAP2, NDUFB4, RBX1, ATP5MC1, SPATA20, SRRM2, SRSF3, TMEM147, UBL5, BUD23, RPL18A, TWF1, SRPRA, PDIA3, MRPL11, DNAJB1, COQ2, NACA, GSTM3, GRPEL1, ALPL, LBH, MRPL42, CYB5R3, COPA, TLE5, LY6G6C, PI3, SPCS1, CDC34, RNF181, CA12, ARPC1B, MRPS23, UBE2B, TMBIM4, EIF3K, RPLP0, SLC39A1, CALML5, RWDD1, NAP1L1, EMC6, TXNIP, RPL11, NDUFA8, RAB7A, EEF1D, TRIM29, PSORS1C2, ATP1A1, KCTD1, YWHAQ, PPIB, FAM32A, PHB1, HINT1, SCAMP3, GADD45A, RABAC1, ZYX, GLO1, PALMD, UFC1, ATP6AP2, ATP5MK, CHCHD10, FTL, LSM14A, FMO5, MT-CO1, RPS10, LGALSL, MICOS13, MYADM, SERPINB4, G6PD, S100A4, CD74, ATP5IF1, PPFIBP1, RTCA, CNBP, VCP, HMSD, JUN, RPL27A, SERPINB5, MAL2, BCAP31, OGDH, TPI1, RACK1, CD151, SNRPF, ARNT, SLC35B1, COPS3, ACADM, LENG8, KRT80, CPSF6, GSTP1, LRP1, VPS4A, IVD, ADSL, TMCO1, PSMB2, THRAP3, PSMA5, HMGCS2, CNFN, COX14, ARF6, CAP1, SULT1A1, GMDS, RPL3, RASSF3, LDHB, CLK2, SAFB2, SH3GLB1, CLDN1, TOB2, SREBF2, PAQR6, H2AJ, MLF2, PIN1, PPIA, CFDP1, RAB5C, LLPH, MYL6, LAD1, RPL23, HCFC1R1, CNPY2, RAD21, GSK3A, SDF4, TUBA1B, DAPL1, SF3B1, MAGOH, AP3D1, SDR16C5, PEA15, COX7A2, ALG14, ACADVL, SDHD, APH1A, RPS7, PRSS27, HNRNPC, CEPT1, HEBP2, RPS26, COL3A1, SLC25A3, ST6GALNAC2, PRDX5, RPL37, ATP6V0A1, MRPL28, SNX3, SULT2B1, SLC14A1, HERPUD1, C1QBP, PLXNB2, SLC6A8, HOMER2, EIF3C, ARRDC4, TPM3, GPC1, PTGR1, UTP14A, KPNA2, ARHGDIA, NDUFB5, ZNF185, RPS27L, CD82, STK25, RPL12, GHITM, NPEPPS, METTL9, TMSB10, SLC71A1, LTBR, GUK1, BZW2, MT-ND2, TMED9, RPL31
Column: 41598_2018_37397_MOESM9_ESM.xlsx-AUTOREGRESSIVE_D0_VS_D3-Gene_Name
Caption: Dataset S4-(2)

Genes (1371): ERGIC3, PDCD5, ATP6V0A1, FKBP11, DNAJB1, PPDPF, RBM42, NT5C, ELOB, SYNGR2, SCP2, H2AJ, HNRNPU, HNRNPC, RALY, SIRT6, CFB, ANKRD39, EIF4A2, COX6B1, ETHE1, HADH, KRT17, SHKBP1, ARF6, UBC, EFCAB14, LYPD2, PHGDH, NDUFS7, CLDN4, RNPEPL1, TMEM208, POLD4, JUN, LAMTOR5, PFDN6, COA3, TXNRD1, APH1A, MT-CO3, AURKAIP1, FKBP2, WDR83OS, MRPS34, FAM32A, HNRNPD, SNRPB, ANXA1, HINT2, OGDH, D2HGDH, RCAN1, NHERF1, YWHAQ, GNAS, TMBIM6, PSMD8, CCT3, ERMP1, CPT2, PCBP2, NSDHL, RPS17, CKB, MRPL52, RPS5, UQCR11, VIM, SULT1A1, NOP53, PABPC4, CD74, PAX9, LAMP2, PLP2, NDUFV2, UQCRFS1, DHRS7, CCT2, MRPS17, FUBP1, PRDX1, NIPAL2, ATP5ME, MRPL45, SRSF3, PCCA, AQP3, CNN3, ACSF2, KLF4, HSP90AA1, UGDH, EMC2, NPM1, CST3, NDUFA9, LAMTOR1, KRT80, SULT2B1, KRT19, TUBG1, KRT8, HSD17B13, LBH, ATP5F1D, GMDS, PDIA3, ESRP1, PFDN2, ISYNA1, FAU, PSMC4, EPCAM, BRD2, MYL12B, GDI1, MPRIP, ETFA, PERP, ELP5, TST, MT-ND5, GSTM1, GSTP1, LGALS9, EIF4A1, H1-0, WDR55, LONP1, COX6C, S100A8, ERP44, CLU, TPM3, SFPQ, AP3D1, B4GALT2, PGM1, PGK1, COX5A, CHMP1A, SAFB, RPLP0, SUOX, SH3GL1, RPL6, MAPK13, ESRRA, SQOR, ACAA1, PI3, PPT1, BNIP3L, METRNL, MAT2A, EIF4G2, RPS4X, IL36A, CTNNB1, ATP6V0E1, ATP5MC2, IMMT, ENTPD5, MCRIP1, CYB5B, GNAI3, ATP6V0D1, PDHA1, RPS29, COX14, PDIA4, PYGL, MPC1, RPL28, ACO1, PRSS27, IDH1, PAQR6, CYC1, IGFBP5, RNF126, CYSTM1, CNFN, SSR2, MEA1, TUBB4B, ATP6V1E1, SERPINB13, SSU72, HSPA8, TUBB3, PTGR1, APRT, LAMTOR4, PNP, ACLY, MICALL1, RNASEK, ESD, COPS9, NDUFA12, ATP1A1, OTUB1, RPS14, WIPI2, FABP4, SUMO1, DNAJC7, CIAO2B, RHOA, COPE, NQO1, CLCA2, DYNLL2, NDUFB9, SORT1, RPS18, OXA1L, FUS, SLC9A3, NDUFB6, CMPK1, KRTCAP2, CST6, ORMDL2, CHMP5, LMO4, RRAGA, HSPA5, TUBA1C, DCTN2, GSR, DNAJA2, ATP5F1E, AKR7A2, NONO, HAX1, IFITM3, SERBP1, FUOM, ATP5PF, MALL, MTX1, CSNK1A1, SDHAF2, SPINT2, IDI1, PARD3, H2AZ1, RPS25, ACADM, CAPZB, IL1R2, DAD1, MYH9, SPATA20, SLIRP, FBL, BNIPL, MORF4L2, UBXN6, GLRX, GSTK1, RPL18A, RPS8, APEH, HNRNPA1, STOML2, TOM1, MRPL28, KIF1C, COPS6, MTHFD1, MINK1, KRT75, SNRPD2, IST1, RPL19, MRPS33, VTI1B, ETFDH, JUP, ARPC1A, SH3BGRL3, PSMG1, BAG1, CHMP4B, BCL2L13, RHOC, SMIM20, POLR3GL, IL1RN, HSPA1A, AKR1A1, EMP1, KRT14, HCFC1R1, LY6G6C, EIF5A, AHCY, SEC62, LMNA, MGST3, CHCHD7, RPS3A, ATP6V1G1, AQP5, BRD7, PAPSS2, TMEM259, TXN, RPL27A, RPL13, CUEDC1, PDZD11, POP7, PKM, CANX, TMA7, STUB1, CYP2C18, KDELR2, POLR2F, TNFRSF1A, NDUFA11, CISD1, UBA52, MPC2, SHMT2, CHTOP, HIGD2A, RPS10, PSMD13, PFDN5, NAXE, HMGCS2, SERINC2, SEMA4A, MT-ND6, CCT8, MGP, EPS8L1, GJB2, SSR4, SF3A3, DLST, CA1, UXT, S100A12, SLC25A1, PSMB2, ATG4D, SEC61B, RPL29, ALAD, CD63, YPEL3, FKBP1A, EPAS1, KRT16, NUCB1, DPM3, SPTSSB, MRFAP1, ARLN, ACADS, WSB1, SF3A1, RPS6, EMC10, PSMB6, YWHAE, SUCLG1, SHMT1, VPS28, ITM2B, NDUFB7, PPP1R13L, TPD52L2, RPL39, NDUFB2, A2ML1, NOP16, TOMM40, BDH1, SNRPG, ARL4A, IVD, A2M, MBD2, NDUFB11, CWC25, TMSB10, BCKDHA, UBA1, CA12, GLMP, UQCRC1, RPS2, NDUFV1, NSFL1C, PSMD3, TUFM, ADH5, RPL17, MDH1, SPINK5, MRPL27, MKNK2, GPX3, CTDSP2, LUM, IK, TACSTD2, ATP5MJ, DERL2, PDAP1, NDUFB8, NUTF2, HMSD, NDUFA6, CSTB, RPL23, WBP2, CSAD, PPP2CA, KCTD1, ALG14, TMEM14C, EIF2S3, RPS7, DCN, NME2, HNRNPL, CD9, PDLIM2, ERH, GOT2, USF1, DSG3, ISOC2, ACTB, EBNA1BP2, HS3ST6, THRAP3, EIF4H, VPS25, EEF1A1, ANAPC11, HMOX2, HNRNPH1, RPL30, DSTN, ACTG1, RPL10, COX4I1, RNF11, MCL1, PROM2, SUPT6H, PARK7, DSC2, FGFBP1, MANF, TOMM7, TMED9, LYPD5, RPL14, SRSF7, CHCHD10, PSMC5, RPL23A, SERPINB4, EIF6, RPS15, KRT12, ADH6, RBM39, MCEE, SAMM50, GSTA2, EFHD2, MRPS35, MT-CYB, PSAP, DNAJA3, MAOA, ALDOA, TMEM147, TRAPPC5, PIGL, B2M, IER2, STAT6, KRT78, CLTB, CLDN1, POLR2E, NME1, PABPC1, LDHB, HDAC1, SNRNP25, RPSA, SLC14A1, RAB10, TM9SF2, ABCC3, CRYZ, NDUFA3, IER3, ANXA2, ZNF266, PKP3, SLC29A1, RPL35A, MAP2K3, NDUFA10, NIBAN2, RAPGEFL1, MICOS13, ZDHHC4, NDUFAB1, HSP90B1, TRIM28, POMP, POLR1D, BLOC1S1, CAT, ESRP2, EPHA1, TXNDC17, VASP, GLRX5, RPL36A, RPL8, ELOVL1, FKBP8, ST13, CREG1, ATP5IF1, ATP1B3, LGALS1, FXYD3, CTSL, VAMP8, IDH3B, HSPE1, PSMG4, PHLDB3, SUCLG2, SDHC, PAIP2, HMGA1, IMPDH1, IL36RN, RPL4, UQCRH, HERPUD1, BHLHE40, NGEF, SMDT1, CTDNEP1, H3-3A, CAPRIN1, MYO1C, STAT3, TMEM11, SRSF11, NDUFB1, ABHD11, HSPA9, AHCYL1, RAB5C, SDHD, TXN2, XBP1, GSTM3, ITGB4, RAB13, GSPT1, ARHGDIA, NDUFB5, NDUFA8, MRPS26, DECR1, RPL7, TMEM40, MRPL58, FAM162A, ZRANB2, PFDN1, RWDD1, YBX3, EMP2, ACOT11, PTP4A2, DAPL1, LGALS4, TTLL12, PRKCSH, NDUFS1, YWHAB, IARS2, CFL1, EIF5, AAMDC, HSPA4, AUP1, COX17, UBE2I, GRN, MMADHC, BANF1, S100A16, PSMC3, FTL, TIMM50, TUBA4A, LSM7, ABHD17C, RAC1, MTCH1, EDF1, RPS28, GLO1, GAPDH, AMZ2, UPP1, PIN1, PLPP2, SERPINB5, GABARAPL2, LSM6, SLC25A3, TCF25, ABHD17A, ATOX1, TKT, RAB25, YWHAG, CXCL14, PPP1R7, RPS24, S100A9, CTSA, PLIN3, S100A2, OAZ1, EIF1AX, ABCD3, NET1, MT-ND1, RPN2, RPL9, KRT5, DYNLRB1, TSKU, VPS4A, MINDY1, RUBCNL, S100A4, AHNAK, DBNL, ERCC1, SRSF1, RNF220, NADK, HSD17B10, TMEM97, TRAF4, AK2, COX8A, PCBP1, CNN2, ADSL, MT-ND4, TUBB, MCRIP2, RPS19, CNP, RPS21, AIFM1, UGT1A1, FOS, SLC16A1, EHD1, CTTN, PLVAP, CRIP1, NAPA, SLC38A2, HDLBP, PSMB1, CD164, BLVRB, CD151, NDFIP1, SRSF2, COPZ1, NDE1, SPARC, PTPRF, UBAC1, CSDE1, FIS1, NDUFC2, STAP2, FPGS, DUOXA2, BTF3, CDK9, PRDX6, PEBP1, PPP4C, NEDD8, RPL35, SRSF9, MRPL9, COQ2, ARPC1B, TSTD1, PDLIM1, CDC42SE1, MRPL11, ENDOU, TOB1, CD44, RPS3, S100A14, TPM4, NAA50, AKAP1, CMBL, RPL26, RPL15, PRDX2, TMED2, SNRPE, DPM1, TIMM13, SOD2, ZFP36, GGA1, VMP1, RPS27, EBP, ACP3, GPS2, CHCHD3, CD320, SERTAD3, ATP5MC3, CTSZ, BUD31, DNASE1L3, SARNP, TMCO1, MESD, EWSR1, HMG20B, MAL2, SHC1, NDUFS8, TAF15, PSMB4, ANG, RNPS1, CDKN1A, VDAC1, ATG101, OS9, RFNG, HDGF, RHBDL2, PEX19, TXNIP, TMPRSS11D, ATP5F1B, FOSL2, NECTIN2, GSTM2, MMUT, SPRYD3, PRR13, ATP5F1A, RPL3, COMMD6, OCIAD1, PHB1, FTH1, MAN2B1, CNBP, GSTA1, CD82, CLTA, SYPL1, PPP1R14B, TECR, GNB2, CLIC1, EIF3K, EIF3L, ARPC4, NDUFS4, PTGES3, HNRNPK, FH, RPL36, EPN1, GSTM4, ACTN4, GET3, HECTD3, TUBA1A, CDC37, CYP26A1, DDR1, MRPL10, PRDX5, GNB1, ADAM15, RPS23, CLIC3, TMSB4X, PLEK2, CBR3, PHB2, MRPS18B, SBDS, COX7C, STK25, CMC2, ATP5F1C, PSMB5, CCT4, EIF1, COPA, DNM2, MOCS3, ATP6V1F, PITPNA, CSNK2B, DHRS11, CALML5, SLC39A1, SPTAN1, RRBP1, TLE5, DEDD, PRMT1, IVL, CHMP2A, MT-ATP8, DNAJA1, P4HB, ZNF385A, EIF3C, TPMT, ARPC5L, B4GALNT3, HSPD1, SND1, PNRC2, PIK3R2, HSF1, ARHGDIB, IDH3G, NAP1L1, PGAP6, PSME1, ATP5MK, NDRG1, UBL5, LAMP1, NT5E, COX7A2L, ZFP36L1, NMRAL1, OCIAD2, SFN, MT-CO1, HINT1, METAP2, EIF3G, UBE2D3, F11R, COL3A1, SNN, SRSF5, SLC26A3, PSMD4, EML2, AFG3L2, U2AF1, EPS8L2, TP63, PRPF8, RPL7A, SELENBP1, SYNGR1, MRPL4, CERS2, COX5B, MYL6, RPL32, ME1, CHKB, RPL38, PCDH1, SF3B4, ATP5MC1, COX7B, RPLP1, PALMD, PPIB, SLC9A2, CHP1, HNRNPF, GJA1, SH3BP1, DYNLL1, PRDX3, MRPL55, HNRNPAB, RPS15A, AKR1C4, SMG5, ALDH1A1, DSP, TMEM256, SDHB, PITX1, PPIH, SNU13, SNX5, SDC1, CINP, NUDC, NDUFA1, NDUFA7, RPL24, LMAN2, MPST, PUF60, AHSA1, PRELID3B, TRAM1, DBI, SPRR3, RPL37A, PDCD6IP, PSMD2, ROMO1, UQCRB, ANXA8, TSPO, TAGLN2, MT-ND4L, ATP6V0C, FAABTP, ACADSB, PPARD, RPL21, SDF4, FKBP4, ENSA, RPS27A, TAX1BP3, RPL5, RAB7A, CISD3, RPL11, KARS1, DHRS1, RPS4Y1, TMED10, GABARAP, CCDC80, UTP14A, TALDO1, ACTR2, SDR16C5, NDUFA2, NDUFB4, ABHD14B, COQ9, VKORC1, KLC3, ARL1, FBP1, PMPCA, RPLP2, PTBP1, SQSTM1, YIPF3, HOXC6, RPL7L1, SARAF, TARS2, SNRPD3, MPZL2, KDELR1, PAFAH1B1, PTPA, NDUFS3, PNKD, TMPRSS11A, UQCRQ, EHF, FADS6, LGALS3, STIP1, CARHSP1, TOMM22, KRT6B, CS, PPP1CB, GIPC1, PSMA5, DAZAP2, PTGES2, AP2S1, ALPL, TUBA1B, NUCLEOLIN, FLII, EZR, RAB1B, SRP14, CYB5R1, CDC42, RBP2, RPS9, IFNGR2, GUK1, GPI, POLR2L, MYL9, SERPINB10, LAPTM4A, G6PD, MATK, EVPL, ATP6V1B1, RBM8A, TRIM25, ACOT2, GSN, NIPSNAP2, TPRG1L, MDH2, ABHD12, GLTP, SEC61G, PSMB7, THAP4, THRA, YIF1A, TMEM45B, IGLL1, CRYAB, ZNF185, TPI1, SELENOW, MRPS18A, TXNL1, EIF3H, ST6GALNAC2, NDUFAF3, EEF1D, CALR, SCPEP1, MACROH2A1, RPS27L, FUCA1, RBP4, WLS, BPNT1, JAK1, YBX1, TMEM79, RPL18, HSP90AB1, GALE, UBALD2, ACAT1, TRAPPC1, AHCYL2, DHPS, TOMM6, CTSB, SLURP1, UCHL3, CD81, DSC3, SPAG7, UBE2Q1, HSD17B2, GHITM, NOP56, RAB24, TAF10, PRELID1, RPS20, NECTIN4, OVOL1, ACTR3, TGM3, PGAM1, BTG1, FDPS, PDHB, ARPC3, NDUFA13, ACAA2, CDC34, BCAP31, COL1A1, GPT, COX7A2, RAB1A, NACA, UBE2S, LTBP4, CYCS, ATP5MF, LIMK2, HMGN1, ATP5PD, MRPL12, DGKA, PDK3, ETFB, EIF4B, LAD1, NPEPPS, JUNB, RNF181, NAA20, MRPL41, PMVK, FABP5, PDIA6, EEF1G, PSMC2, SNX3, PPP2R1A, LAMTOR2, MMP2, AGPAT2, EIF4G1, UBB, SUPT5H, MT-CO2, MT1E, MRPL37, ALAS1, CLUH, RPL34, WDR1, MRPL34, RPL36A-HNRNPH2, GNG5, IGFBP7, PLXNB2, PPIA, SIRT2, HNRNPA3, ACADVL, CUTA, TMBIM1, TSFM, S100A10, RPL27, PSENEN, TRA2B, ACO2, SDHA, CAP1, MRPL2, HSD17B8, PLCD1, HNRNPUL1, RAN, UBXN1, EIF3D, MNMIP1, EMC6, EMC4, SLC25A11, SET, RPL37, PPL, RABAC1, DDX39B, YWHAZ, RACK1, AMFR, BSG, ATP5PB, HMGCL, ZNF207, MT-ATP6, CGN, DNASE2, PSMA6, SLC25A39, PRKAR1A, NFE2L2, C1QBP, NASP, S100A11, BNIP3, CAPZA1, SAT1, EIF3E, EIF3I, RPS13, HADHB, SLC25A5, BCL3, ATP6AP2, UQCRC2, ATF4, RPL10A, EGLN3, SCAMP3, MT-ND2, HSPB1, SKP1, ZNF750, CTNNA1, FAM234A, ZYX, QSOX1, TGM1, RGS5, LDHA, VCP, POLR2I, COL17A1, UQCR10, GNG12, CRISP3, ERBB3, FMO5, FBLN1, HNRNPA2B1, DAZAP1, HPRT1, COX6A1, MFGE8, PSMD11, RPL12, ILF2, VDAC2, MLF2, PPIF, USF2, MGST1, SOX15, DHRS4, TMEM125, RPL31, BAIAP2, SLC6A8, RBX1, TMEM59, DUSP14, NDUFB10, ATP5PO, ARPC2, RNF167, HSBP1, SSRP1, DRAP1, GNS, UFC1, PAM16, DUOX2, NSA2, CLTC, U2AF2, TMT1A, MTCH2, DDX17, MT-ND3, EEF1B2, POLDIP2, ECM1, PSMB3, NDUFS6, PRSS53, LYPD3, ECH1, ECHS1, CAPNS1, CCT7, KRT15, UGP2, RAB11A, SPCS1, SRRM2, ATP5MG, UBE2N, EEF2, CALCOCO2, GDI2, NDUFS5, RAB5B, UBAP2L, PIP, ECHDC2, TUBB2B, ZC3H12A, PTMA, RPS12, TPT1, EFNA3, RPL13A, RPS11, PSMA7, NDUFB3, TMBIM4, ECSIT, IRF6, SNRNP70, ECHDC1, ERBB2, PLD3, ANP32B, EIF3M, USE1, BTF3L4, AP2M1, PKP1, CES1, RPS16, NDUFS2, SUMO2, PLIN2, IMPA2, RPS26, CLPTM1, CYB5R3, ARF1, TBCB, GAL3ST2, CYB5A, CAST, NSMCE1, RNF10, ATP6V0B, PA2G4, TSPAN31, DDX5, MRPL24, TOMM20, PFN1, RNASE4, TRIM29, PTMS, PCCB, SLC1A5, KLF5, TXNDC5, HMGB1, MIF
Column: 41598_2018_37397_MOESM9_ESM.xlsx-AUTOREGRESSIVE_D0_VS_D7_W_B29-Gene_Name
Caption: Dataset S4-(2)

Genes (1197): CREG1, RPS27L, DSTN, NET1, CD82, CINP, PTGES3, SLC39A1, SIRT2, RAB1A, PLD3, NDUFC2, RPL26, ERP44, GAPDH, GSTA1, DNAJC8, NPM1, SCPEP1, RPL35, AKR1A1, COPS6, RPS4X, ISCA1, RPS5, PEX19, TMT1A, ATP5IF1, IRF6, EIF3M, PLEK2, CANX, HNRNPA1, TAF15, NDUFB8, IL1R2, UBA1, RPL17, TPM3, RPS19, SET, ACADM, POLDIP2, NPTN, PERP, UTP14A, NDUFA11, ABCC3, BTF3, ATP5F1C, DHRS1, SARNP, SMG5, RPL34, VCP, TST, SSRP1, CD164, RPS17, RPL19, CYP2B6, CTSA, CYTH2, DHRS7, TOMM22, NDUFA3, GNS, CAST, TPM4, ARL1, NT5E, BLVRB, PFDN2, TNFRSF1A, EEF1G, CDC42SE1, SQSTM1, MAT2A, SERTAD3, NQO1, SOX2, EIF4A2, SDHA, SUMO1, IGFBP5, CPT2, SAFB, UBE2D3, ITM2B, KRTCAP2, DSG3, TMPRSS11D, PSAP, PAX9, MT-ATP8, ADAM15, DNASE2, TOB1, EEF2, RNASEK, RPL6, SCP2, MCRIP2, LMNA, PECR, MYL6, RPL21, EIF5A, AMZ2, PPDPF, MT-ND2, PI3, SH3BGRL3, MPZL2, NAP1L1, SQOR, VIM, CSDE1, SNX3, MMP2, DNAJA3, RRAGA, EPS8L2, ETFA, ECHDC1, CYC1, GPX3, TSKU, TARS2, EMC10, KRT5, TUBA1A, SUMO2, FOS, FKBP4, AP2M1, IDH3B, ENDOU, ATF4, HMGA1, LDHA, STOML2, SRSF3, RBX1, ATP6V0E1, BCL2L13, GNG12, ACSF2, SLC25A3, CALML5, EIF1, KDELR2, SLC14A1, ENSA, NMRAL1, POLR2F, CALCOCO2, TMEM45B, TECR, CA12, ESRP2, HIGD2A, NHERF1, ZNF326, HEBP2, MKNK2, MAPK6, YBX1, CDC42, CFDP1, RPS23, ATP5PB, CYB5A, SLURP1, CD81, CNN2, VASP, NDUFA13, NDUFS8, COX7B, TPRG1L, EAF1, ARRDC4, SMIM20, HNRNPL, SLC25A39, PDIA3, ABHD11, DYNLL1, NDUFV1, HNRNPH1, EIF3E, IL36A, SDHD, ATP6V0B, ARF6, SLC25A11, PAFAH1B1, NDUFV2, RPL23A, SHMT1, QSOX1, NPEPPS, H2AJ, SLC26A3, SND1, S100A8, MT-ND5, EHF, STK24, CSNK1A1, TSFM, AHCY, RPS8, PTPA, S100A9, TBCB, UQCRB, PSMB5, AP2S1, RAB8A, CRYAB, TUFM, ATP5MF, RBM39, TMED2, F11R, NDUFA10, PGM1, MMADHC, PTGR1, SAMM50, CLDN1, GJA1, NDUFA1, KRT78, ARPC2, HNRNPA2B1, TRAPPC1, TMED9, OXA1L, SERPINB4, RPL13, RPS7, KLF4, PTPRF, SLC1A5, NDFIP1, UBE2L3, NIPSNAP2, UQCRH, RBP2, TUBB, IMPA2, RPS27A, ECH1, SRP14, ZC3H12A, PPT1, CDC34, CHCHD10, SAR1B, RPS15A, HSPB1, HNRNPA3, RNASE4, IGLL1, FBLN1, ETFDH, NDUFA2, MOCS3, DDB1, SCO1, ARPC3, RPL14, BZW1, C6orf132, TACSTD2, GJB2, ANXA8, HSPD1, NSFL1C, PARK7, CDC37, ACTG1, ATP5F1B, MRPS18B, ACOT2, SKP1, GNG5, HNRNPUL1, WAC, OTUB1, RPS26, MRPL52, EMP1, VKORC1, NGEF, SRSF7, TMPRSS11A, PSMB6, DNAJA1, CYP26A1, CAPRIN1, MT-ND1, LGALS1, TRIM29, RPS13, NADK, CCT3, TBCA, PLVAP, ATP5MJ, CLTC, SNRPB, GLMP, CD63, MGST3, EIF1AX, HDGF, HSPA8, ROMO1, PDCD6IP, SULT1A1, HADHB, MCEE, ACOT11, GNAI3, EIF5, TUBB2B, VDAC2, METRNL, PDHB, JUP, GABARAPL2, GSTM1, LRP1, SFPQ, DNAJA2, PPIA, OAZ1, XBP1, HSD17B13, OCIAD2, UCHL3, LYPD2, CST3, EIF4B, RAB25, NFE2L2, HNRNPD, SERPINB5, AK2, ZNF385A, CCDC47, POLR3GL, RPL4, POLR2L, ZFP36L1, MGP, CDKN1A, MT-ND6, PFDN1, RPL28, KRT14, CTTN, USF2, ALPL, EIF3G, PSMD7, PTMS, HNRNPU, ESD, PHB1, RPL38, EZR, COPA, SDR16C5, HSBP1, CYB5R3, CCT2, CNBP, SLC9A2, DDX17, MEA1, AQP5, CHP1, SDHC, RPS16, NDUFB10, DDX39B, EIF2S2, PRELID3B, UQCRC1, COL1A2, PNP, EIF3L, TXNL1, RPS14, ACAT1, ATP5MC2, BRD7, DSP, IER3, TMED10, RPLP2, ETHE1, DDX5, TMBIM1, RPL7L1, HSP90AB1, MATK, TMEM147, PCBP2, IARS2, STAT6, HSPE1, PSMC4, TPT1, TMSB10, CYB5B, FAM162A, SLC25A5, ATP5PF, AKAP1, NSMCE1, PPP1CB, ATP5MG, JUNB, ARHGDIA, NDUFA8, EEF1A1, PKP1, SIRT6, MYADM, PSMB7, COX7C, CERS2, YWHAZ, UBE2Q1, RAB10, CIAO2B, KLF5, NEDD8, MT-ND4L, SF3B4, ANP32B, ABHD12, LMAN2, SLC61A1, YWHAB, NDUFB1, SLC29A1, H3-3A, RPL37A, CD151, RPS24, GSTM4, LAPTM4A, COPE, RBM8A, BTF3L4, U2AF1, APRT, TXNIP, LGALS4, LMO4, PSMA5, SNN, ACO2, ABHD14B, MRPL12, RPL27, SERPINB10, MYH9, MBD2, MGST1, ZMAT2, CAPNS1, CYCS, CHP2, TMEM40, HMGCL, LAMTOR5, P4HB, RHOC, RACK1, ALDOA, FABP5, CLDN4, SELENOW, KCTD1, ZNF750, VDAC1, PLIN3, UQCR11, RPL36, MT1E, RPS3, TXN, GPSM2, GPI, ACTR3, APH1A, COPZ1, MRPS35, PDLIM2, EIF4H, TGM1, TMBIM4, LGALS9, KRT8, RPL11, PSMC2, ATP5MC1, PSMB1, SNX5, ITGB4, RPL8, EGLN3, ATP5MK, MRPL24, RPS9, PABPC4, ENTPD5, TIMP3, IMMT, CTSB, DSC2, RHOA, MACF1, YWHAE, ZFP36, MT-ND3, SEC62, COQ9, RPLP0, UBAP2L, GSR, ANAPC11, PFDN5, RPL7A, FBP1, MAOA, GABARAP, DLST, GLRX, COL3A1, PSMB2, SRSF5, EIF4A1, CISD1, HDLBP, RPL30, CHTOP, CHCHD3, DCTN2, TMEM79, GNAS, MANF, NECTIN4, WDR1, FKBP8, RAB11A, RNF10, RPS3A, HMGN1, FTH1, RNF11, SLIRP, ACADSB, PABPC1, ATP5F1D, RPL37, ETF1, EMP2, U2AF2, IK, SHMT2, SRRM1, GET3, B4GALT2, LSM6, NONO, MTCH1, COL17A1, EDF1, SF3A3, MRPL28, TXNDC17, RPL36A, NDUFB6, SH3GL1, DECR1, PROM2, AP1M2, UGT1A1, PPP4C, HAX1, IL1RN, NDUFA12, KRT15, RAPGEFL1, AHSA1, EIF3D, TXNRD1, EIF3K, HDAC1, RPL18A, CTNNA1, RPS4Y1, PFN1, BANF1, ILF2, CYSTM1, BAG1, GSTA2, MRPL11, FKBP2, CD44, COPS9, AGPAT2, ZNF185, PLCD1, TSTD1, MLF2, ATP1A1, MT-CYB, ATP5MC3, MIF, PA2G4, LY6G6C, HSP90B1, WIPI2, TPI1, NAA50, ARSB, RPL9, SERBP1, SERINC2, RPS29, SNRPD3, IDH3G, KDELR1, PNRC2, HERPUD1, SULT2B1, UQCR10, SNRPD2, CLTB, NDUFS7, DSC3, RAB5C, RPS25, COX6A1, STAT3, UBE2D2, FABP4, EFCAB14, PIN1, BLOC1S1, COX5A, IDH1, PPP1R7, KPNB1, CCDC80, ZNF266, ARF1, KRT6B, PPP2CA, ST13, CKB, CMPK1, EIF2S3, ATP6V1E1, RPS28, NACA, DCN, OGDH, SARAF, COX5B, DDX3X, TMCO1, RPS21, MT-CO3, HMSD, LYPD5, RPS12, CALR, RPL36A-HNRNPH2, COA3, CTDSP2, PPP1R14B, NAPA, PRMT1, BTG1, ALG14, CHMP4B, PSMB4, ATOX1, UBA52, CLIC1, RPL15, LAMTOR2, MAL2, NDRG1, RPL10A, PPIB, OS9, PRELID1, SMDT1, FBL, CS, IVL, SFN, STUB1, PRPF38B, TUBA1C, AUP1, MAPK13, ANXA2, KRT19, NOP53, RAN, RPS27, GNB2, PPIH, LUC7L, DGKA, YWHAH, EPAS1, ZRANB2, RPL39, ANG, FOSL2, NDUFS5, SYNGR2, CMIP, DAZAP2, DAPL1, ETFB, RPL32, TTLL12, MT-ATP6, AKR7A2, PRKAR1A, DHRS4, CYP2C18, LAMTOR4, PEBP1, IDI1, TAF10, WDR83OS, PTBP1, ATP5F1E, PCCB, NDUFA7, HS3ST6, CRYZ, SUOX, THRAP3, PNKD, RPS15, ORMDL2, KRT12, GAL3ST2, MICOS13, SUCLG2, JUN, FTL, TMEM248, TMEM59, PDAP1, CFL1, PIP, AHCYL1, SSU72, CLINT1, NASP, A2ML1, TSPO, CLUH, PDK3, PKM, NDUFB7, FAM32A, PPP2R1A, CLTA, PSMA7, RNF181, AQP3, NDUFB3, MYLIP, DUSP14, KRT16, MYL9, CST6, FAU, IST1, ATP6AP2, SDF4, TUBA1B, MIER1, D2HGDH, SRSF11, SAT1, RPL31, CCT8, CNP, RPL35A, TMEM208, HMOX2, PIM3, FMO5, NDUFB9, SPTSSB, PSMC5, SSR4, DAP3, RPS10, NDUFA6, PDLIM1, WSB1, COX17, PRR13, COX4I1, DUOXA2, DBNL, CSNK2B, SLC35B1, PITX1, DBI, S100A4, CNN3, MACROH2A1, NUCB1, SRRM2, EIF4G1, ATP6V0C, ATP6V1G1, MT-ND4, ADH6, YWHAG, RPLP1, ATP6V0D1, RPL27A, FAM234A, SPRR3, ACTN4, COX7A2, POLR2E, CSNK1G2, ERBB3, MT-CO1, LGALS3, PDZD11, RBP4, SCAMP3, PPARG, SPCS1, RPS6, NUCLEOLIN, UGP2, PGK1, COX14, SERPINB13, RPL23, PPARD, S100A14, PRDX3, FH, CXCL14, BDH1, CHMP5, BCKDHA, UQCRQ, RPS11, LETM1, CAP1, RPL3, SH3D19, SUCLG1, HNRNPAB, HOXC6, ECHS1, G6PD, LUM, DUOX2, ACLY, FLII, RPL18, TMSB4X, SDC1, HNRNPF, TALDO1, CD99, MTHFD1, UGDH, AHNAK, CLPTM1, EIF4G2, TMBIM6, PLP2, UBALD2, LAMP1, PRDX6, SLC25A1, RPL29, UBC, COX7A2L, PRDX1, HSPA9, PLIN2, LIMK2, JAK1, PSMB3, SH3BP1, CAPZA1, GOT2, RAB2A, AKR1C4, MDH1, S100A11, S100A12, DYNLL2, PCYOX1, UBL5, SRSF2, ARPC1A, PDHA1, PTMA, MPST, RPS2, CARHSP1, CAPZB, RRBP1, SPINK5, YBX3, PMVK, IL36RN, NFKBIZ, SLC71A1, SEC61A1, SPARC, EPCAM, NIBAN2, CAT, GRHL1, SLC16A1, MRPL3, RCAN1, ACTB, UBE2N, ATP5PO, PSME3, TMEM125, STK25, HNRNPC, COX6C, PSMD4, TXNDC5, GMDS, PRPF8, GHITM, MDH2, CSTB, LUC7L3, HCFC1R1, LDHB, VPS25, MINK1, COX6B1, FGFBP1, HMGB1, NDUFS1, COX8A, STIP1, TRAM1, ERMP1, EMC2, SHC1, GDI2, BNIPL, PRDX5, HMGCS2, SLC38A2, THRA, ADH5, RBMX, PALMD, HSP90AA1, RPL24, ARPC4, NDUFAB1, PHB2, PSMG4, FIS1, C1QBP, PAQR6, TAX1BP3, ATP5F1A, AHCYL2, LBH, RNPS1, PPIF, TGM3, ATPAF1, ACADVL, AMFR, MFGE8, RPN2, ERH, ANXA1, NAXE, S100A2, RAB5B, GSN, SRSF1, CTSL, EIF3I, UQCRC2, CD74, GPC1, EPN1, MT-CO2, PCBP1, CD9, GUK1, SF3B6, RPS18, PKP3, MCL1, PLXNB2, ALDH1A1, ACAA2, EIF3H, MYO1C, LAD1, RPL5, ZYX, MICALL1, BRD2, TAGLN2, YWHAQ, KIF1C, CMC2, MRPL37, HSD17B2, NPC2, PACSIN2, NUTF2, ATP6V1B1, OCIAD1, PRKCSH, RAC1, RAB7A, ARPC1B, ATP6V1F, PRDX2, HNRNPK, TUBB4B, TP63, ELOB, RPL13A, SLC35A3, DYNLRB1, CCT4, UFC1, TOMM6, TUBA4A, CCT6A, CRISP3, NT5C, ABCD3, ATP1B3, PAPSS2, PSMD3, DAD1, UBXN1, POMP, SOD2, NME2, MORF4L2, GPS2, SNRNP25, KRT17, TXN2, RPSA, RAB24, FXYD3, EPHA1, IVD, ACTR2, KRT75, GRN, BPNT1, RAP1A, MNMIP1, H1-0, CMBL, ELOVL1, PPL, SEC61B, GLO1, PTP4A2, B2M, FUS, GLRX5, GSTP1, A2M, ME1, RABAC1, BCAP31, HSPA1A, ST6GALNAC2, S100A16, MINDY1, COL1A1, PYGL, PRSS53, GNB1, FKBP1A, TKT, PDIA6, SDHB, RPS20, HINT1, TSPAN31, BUD31, TOMM7, PSMD8, MTX1, CWC25, IFITM3, CLCA2, CGN, RPL12, BSG, EBNA1BP2, CHMP2A, PFDN6, ATP5PD, ARL6IP1, NDUFA9, RPL10, KARS1, BNIP3L, AKT2, MPC2, ARPC5L, RALY, UBB, TUBB3, ATP5ME, EIF6, DNM2, MRFAP1, MRPL9, RPL7, LENG8, RNPEPL1, SSR2, TPMT, UQCRFS1, VPS35, SNRPG, TLE5, NIPAL2, RAD23B, TMEM256, CA1, SRSF9, EIF3C, PSENEN, NDUFS2, ERCC1, RAB13, SPINT2, SELENBP1, EEF1B2, DDR1, TRIM28, HSPA5, PAIP2, LYPD3, CNFN, DDOST, NECTIN2, EEF1D, S100A10, SORT1, HADH, ACADS, MMUT, ECM1, DNAJB1, TMA7
Column: 41598_2018_37397_MOESM9_ESM.xlsx-AUTOREGRESSIVE_D0_VS_D7_WOB29-Gene_Name
Caption: Dataset S4-(2)

Paper: PMC6345883 (part 7 of 17)
